Paper: PMC3415425
Source: Rummagene, which extracts columns of genes from supplementary tables. Genes are given as human symbols even where the study used another organism, and not in the table's order.

Column: pone.0042270.s005.doc-1-Components_of_EPS
Caption: shown in Figure 3, respectively. Their line plots and the descriptions are summarized in **Table S2**  The line plots and the descriptions of the seven components in the SMP-EEMs, EPS-EEMs and MSF-EEMs dataset. (DOC)  Click here for additional data file
Genes (6): C2, C3, C4A, C5, C6, C7
